Paper: PMC3270570
Source: Rummagene, which extracts columns of genes from supplementary tables. Genes are given as human symbols even where the study used another organism, and not in the table's order.

Column: ECAM2012-893023.nxml--Cytokine_group
Caption: and H when compared with group M on D6 and D8 (P < 0.05) (**Table 2**)  Comparison of serum cytokines concentrationIL-1βD6D8IL-2IL-4IL-10
Genes (6): IL10, UBA7, IL1B, ACKR2, IL4, IL2
